Paper: PMC10773622
Gene lists read by software from the paper's tables and supplementary files (Rummagene). Names were converted to human gene symbols, whatever the organism studied; row order is not kept.

Column: KBIE_15_2296775.nxml--Gene
Caption: in TERT, ARID1A, CDKN2A, SMARCA2, HGF, TP53, RAC2, ALB, ARID1A, ARID2, ACVR2A, and RB1 (**Table 4**)  Frameshift insertion/deletion (INDEL) of HCC-ZJ cell by whole-exome sequencingTERTARID1ACDKN2ASMARCA2HGFTP53RAC2ALBARID2ACVR2ARB1
Genes (11): ALB RAC2 ACVR2A TP53 CDKN2A ARID1A RB1 TERT SMARCA2 ARID2 HGF
